Paper: PMC7170264
Source: Rummagene, which extracts columns of genes from supplementary tables. Genes are given as human symbols even where the study used another organism, and not in the table's order.

Column: v1.xml-Table_II-Gene
Genes (7): RELN, CDH10, ITGB3, EN2, CDH9, OXTR, GABRB3

Column: v1.xml-Table_III-Gene
Genes (6): FMR1, TSC2, TSC1, MECP2, NF1, CACNA1C
